Paper: PMC8405392
Gene lists read by software from the paper's tables and supplementary files (Rummagene). Names were converted to human gene symbols, whatever the organism studied; row order is not kept.

Column: 11030_2021_Article_10301.nxml--Name
Caption: Gene Ontology (GO) analysis and Kyoto Encyclopedia of Genes and Genomes (KEGG) enrichment (Table **3**)  Optimal binding energies between paeonol and core targetsMMP9MMP13ALBPTGS2PTGS1MMP3RARAMETALOX5MAPK8ESR1PTENMAPK1ESR2TTRIL2ELANETNFAKT1NFKBIAICAM1VCAM1RELA
Genes (31): ACE ADRB2 AHSA1 AKT1 ALB ALOX5 CA2 ELANE ESR1 ESR2 HMOX1 ICAM1 IL2 MAPK1 MAPK8 MET MMP13 MMP3 MMP9 NFKBIA PTEN PTGS1 PTGS2 PTPN22 PTPRC RARA RELA TGM2 TNF TTR VCAM1

Column: 11030_2021_Article_10301.nxml--Target_name
Genes (23): AKT1 ALB ALOX5 ELANE ESR1 ESR2 ICAM1 IL2 MAPK1 MAPK8 MET MMP13 MMP3 MMP9 NFKBIA PTEN PTGS1 PTGS2 RARA RELA TNF TTR VCAM1
